Gene lists read by software from the paper's tables and supplementary files (Rummagene). Names were converted to human gene symbols, whatever the organism studied; row order is not kept.

Genes (5): ATF4, GAPDH, PPP1CA, PPP1CB, PPP1CC
Column: Data_Sheet_1.docx-0-Targeted_gene
Caption: of mRNA expression between samples (e.g., infected vs. mock-infected). Primers used are described in **Supplementary Table 1**  Click here for additional data file

Paper: PMC8320725
